Source: Rummagene, which extracts columns of genes from supplementary tables. Genes are given as human symbols even where the study used another organism, and not in the table's order.

Genes (158): ZBP1 PYGL JAK2 H2AB2 IFNA5 JMJD7-PLA2G4B RIPK1 RBCK1 IL33 STAT5A PLA2G4D CHMP1A H2AZ1 TLR3 MAPK9 CFLAR H2AZ2 H2AC13 MLKL TRAF5 SMPD1 CHMP2A HMGB1 H2AB1 CASP1 STAT2 MACROH2A1 USP21 TNFRSF10B CAMK2B IFNA8 RNF31 IFNAR1 CAPN2 IFNG TNFRSF1A CHMP7 NLRP3 H2AC11 IFNB1 CAMK2D GLUD1 PLA2G4B SPATA2 TYK2 IFNGR2 BAX H2AC4 H2AC20 H2AC21 TRAF2 SHARPIN TICAM2 EIF2AK2 PLA2G4A H2AX IFNA17 H2AC17 CHMP2B PARP1 IRF9 GLUD2 H2AC14 FAF1 IFNA4 TNFRSF10A JAK1 AIFM1 H2AC1 SPATA2L STAT4 MAPK8 STAT3 H2AC16 CAMK2A BCL2 SLC25A4 CHMP1B ALOX15 PPID VDAC3 BIRC2 PPIA TRPM7 PLA2G4C FTL PYGM STAT1 TNFAIP3 TNF IFNA16 SLC25A5 XIAP IFNA13 IFNA10 H2AC18 DNM1L PLA2G4F FADD IFNA14 TRADD CAMK2G BID IFNA1 HSP90AB1 CASP8 TICAM1 VDAC2 FTH1 CHMP4C VPS4B CAPN1 PGAM5 H2AJ CYLD CHMP4A CHMP6 CHMP3 H2AC15 TNFSF10 RNF103-CHMP3 FAS VPS4A SLC25A6 H2AC12 IL1A IFNAR2 FASLG IFNA7 CHMP4B H2AB3 TLR4 IFNA6 PLA2G4E H2AC6 MACROH2A2 H2AC8 H2AC25 VDAC1 STAT6 H2AC7 HSP90AA1 H2AC19 SQSTM1 BIRC3 IFNA21 PYCARD STAT5B IFNGR1 PYGB MAPK10 CHMP5 SLC25A31 IFNA2 IL1B GLUL JAK3 CYBB
Column: Table7.xlsx-necroptosis_related_genes-RIPK3
Caption: Click here for additional data file

Genes (16): IDO1 TIGIT KIR2DL1 CTLA4 TNFRSF18 LAG3 ICOSLG CD47 CD274 ICOS CD27 CD276 KIR3DL1 KLRC1 KLRD1 CD70
Column: Table7.xlsx-immunotherapy_related_genes-PDCD1
Caption: Click here for additional data file

Genes (33): PROM1 CD14 CD8A CD79A FOXP3 KRT7 COL1A1 PROX1 KRT8 SDC1 CD19 KRT19 S100A4 MME CD68 PECAM1 CD86 CD3E KLRD1 EPCAM TNFRSF8 MRC1 CD163 ACTA2 KRT18 MZB1 MS4A1 VWF CD4 CCL22 S100A8 FGF7 MSR1
Column: Table7.xlsx-cell_marker_genes-PTPRC
Caption: Click here for additional data file

Paper: PMC9305485
